Paper: PMC12398612 (part 2 of 2)
Source: Rummagene, which extracts columns of genes from supplementary tables. Genes are given as human symbols even where the study used another organism, and not in the table's order.

Column: 41467_2025_63496_MOESM11_ESM.xlsx-Fig_3b-Unnamed_9
Genes (579): AARS2, ABCE1, ABCF2, ABHD11, ABRAXAS2, ACAD11, ACADVL, ACO2, ACOT1, ADAR, ADSL, AIMP2, AKAP17A, ALDH18A1, ALDH3A2, ALDH5A1, AMOT, ANAPC7, API5, ARIH1, ASCC3, ASNS, ATG3, ATL2, ATL3, ATP2A2, ATXN2L, AUP1, AURKB, BAG2, BAZ1A, BCAT2, BCKDK, BCLAF1, BRIX1, BUB3, BYSL, BZW1, BZW2, CANX, CARS1, CBS, CCAR2, CCDC59, CDC27, CDC73, CDK6, CDK9, CDKN2A, CDO1, CEBPZ, CHD4, CHORDC1, CKAP4, CKAP5, CLPB, CLPP, CMSS1, CMTR1, CNOT10, COPS2, COPS3, CPSF1, CPSF2, CPSF3, CPSF6, CPT2, CRNKL1, CSNK1E, CSTF1, CSTF3, CTBP1, CTBP2, CTCF, CTNNBL1, CTPS1, CTPS2, CTR9, CUL1, CUL2, CUL5, CWF19L1, CYCS, DAP3, DARS2, DAZAP1, DCPH1, DDX1, DDX10, DDX18, DDX21, DDX24, DDX27, DDX39A, DDX39B, DDX42, DDX46, DDX47, DDX49, DDX51, DDX52, DDX56, DDX6, DEK, DERL1, DHCR7, DHX15, DHX30, DHX37, DHX57, DHX9, DIMT1, DIS3, DKC1, DLAT, DLD, DNAJA3, DNMT1, DOCK7, DPM1, DPYSL5, DRG1, DRG2, DTYMK, EDC3, EDC4, EED, EEF1A2, EIF2B2, EIF2B4, EIF2D, EIF2S2, EIF3A, EIF3C, EIF3D, EIF3F, EIF3L, EIF3M, EIF4A3, EIF4B, EIF5B, ELAVL1, ELMOD2, ELOC, ELP1, ELP3, EML4, EPRS1, ERAL1, ERH, ERLIN1, ERLIN2, ETF1, EXOSC10, EXOSC5, FAM50A, FANCI, FARSA, FARSB, FASTKD2, FASTKD4, FEN1, FERMT2, FHOD1, FKBP3, FLII, FTSJ3, FUBP1, FUBP3, FUNDC2, FYTTD1, G3BP2, GATAD2A, GCAT, GCDH, GCN1, GEMIN5, GLMN, GMPS, GNE, GNL2, GNPAT, GPS1, GRSF1, GRWD1, GSK3A, GTF2I, GTF3C1, GTF3C2, GTF3C4, GTF3C5, GTPBP1, GTPBP10, GYS1, H1-10, H1-3, HADH, HARS1, HAT1, HAUS5, HAUS6, HCFC1, HDAC1, HDAC2, HDHD3, HEATR1, HEATR3, HECTD1, HELLS, HERC2, HIBADH, HIC2, HK1, HK2, HLTF, HMGCS1, HNRNPA0, HNRNPA3, HNRNPH1, HNRNPUL1, HNRNPUL2, HP1BP3, HSDL1, HSDL2, HSPA4L, HSPBP1, IARS2, IBA57, IDH3A, IDH3B, IGF2BP3, IPO7, IRGQ, ISYNA1, IVD, KATNAL2, KDM2A, KHDRBS1, KHSRP, KIFBP, KPNA1, KPNA2, KPNA3, KYAT3, LARP1, LARS2, LAS1L, LIG3, LIMA1, LONP1, LRRC47, LUC7L2, LYAR, MAGOHB, MAT2A, MCAT, MCCC2, MCM2, MCM4, MCM5, MCM6, MCM7, MDN1, ME2, MED23, MIPEP, MKI67, MMS19, MMUT, MRI1, MRPL15, MRPL16, MRPL22, MRPL27, MRPL28, MRPL3, MRPL37, MRPL38, MRPL39, MRPL4, MRPL45, MRPL9, MRPS11, MRPS15, MRPS16, MRPS17, MRPS18A, MRPS2, MRPS25, MRPS27, MRPS30, MRPS34, MRPS5, MRPS7, MRPS9, MRTO4, MSH2, MTA2, MTHFD1L, MTREX, MYBBP1A, NAA10, NAA15, NAA30, NAA35, NADK2, NAP1L1, NAP1L4, NAT10, NCAPD2, NCAPG, NCAPH, NCBP1, NCDN, NDUFA9, NDUFAF3, NDUFS1, NDUFS7, NDUFV1, NEMF, NIFK, NIP7, NIPSNAP1, NKRF, NOC2L, NOC3L, NOL6, NOL9, NOLC1, NONO, NOP14, NOP2, NOP56, NOP58, NPM1, NRDC, NSA2, NSUN2, NT5DC1, NTHL1, NUDC, NUDT21, NVL, NXF1, OGDH, OPA3, PAPOLA, PC, PCCA, PDCD11, PDE12, PDPR, PDS5B, PELO, PELP1, PES1, PFDN5, PGM3, PGP, PHF3, PITRM1, PMPCB, PNO1, POLD1, POLDIP2, POLDIP3, POLR1A, POLR1B, POLR1C, POLR2A, POLR2B, POLR2E, POLR3A, POLRMT, POR, PPAN, PPAT, PPID, PPME1, PPP1CC, PPP1R8, PPP2R5D, PREB, PREP, PRP4K, PRPF19, PRPF4, PRPF8, PRPS1, PRPSAP1, PRPSAP2, PRRC2C, PSMC1, PSMC4, PSMD10, PSMG2, PSPC1, PTCD1, PTGR3, PTPN11, PUF60, PUS1, PWP2, PYCR3, QTRT2, RAB11FIP1, RAD50, RANBP3, RBBP4, RBBP7, RBM10, RBM12, RBM14, RBM25, RBM34, RBM39, RBM4, RECQL, REXO4, RFC3, RFC5, RO60, RPA1, RPF2, RPL13, RPL13A, RPL17, RPL18A, RPL19, RPL21, RPL29, RPL32, RPL35, RPL36, RPL38, RPL6, RPL8, RPP30, RPS12, RPS15, RPS23, RPS24, RPS27, RPS6, RPS6KA3, RRAGC, RRP1, RRP1B, RTCA, RTN4, RTTN, RUFY1, SART3, SBDS, SCFD2, SDHA, SEC61A1, SEC61B, SEC63, SEL1L, SENP3, SEPTIN8, SETD5, SF1, SF3A1, SF3A2, SF3A3, SF3B2, SF3B3, SGTA, SHPK, SIN3A, SKIC2, SKIC8, SMARCA5, SMARCC1, SMARCD1, SMARCD2, SMC1A, SMC3, SMC4, SMCHD1, SMU1, SNRNP200, SNRNP40, SNRPA1, SNRPD1, SRM, SRRM1, SRRM2, SRRT, SRSF10, SRSF11, SRSF3, SRSF6, SSB, SSR1, SSR4, STAG2, STIM1, STRAP, STRBP, SUGP2, SUMO2, SUPT5H, SUPT6H, SUPV3L1, TAB1, TANC1, TARS2, TASOR, TBCD, TBL3, TCERG1, TFB1M, THOC2, THOP1, TIFAB, TIMM44, TIPRL, TLE3, TOP1, TRIM25, TRIM26, TRIP13, TRMT10C, TRUB1, TSFM, TSLIG3A, TSN, TSR1, TTC1, TTLL12, TUBB2B, TUBG1, TUBGCP2, U2AF1, U2AF2, U2SURP, UBA2, UBA6, UBAC2, UBAP2, UBAP2L, UBE3C, UBE4A, UCHL5, UHRF1, UMPS, UPF1, UQCRC1, UQCRFS1, URB1, URB2, USP24, USP39, USP47, USP7, USP9X, UTP25, VARS1, WDR18, WDR36, WDR5, WDR82, WNK1, XPO5, XPO7, XPOT, XRN2, YARS2, YTHDF2, YTHDF3, ZC3HAV1, ZMYM4, ZNF512, ZNF512B, ZNF598, ZNF638

Column: 41467_2025_63496_MOESM11_ESM.xlsx-Fig_3c-Unnamed_1; 41467_2025_63496_MOESM11_ESM.xlsx-Fig_3c-Unnamed_9
Genes (1900): AAAS, AARS1, AARS2, ABCB10, ABCB7, ABCB8, ABCD3, ABCE1, ABCF1, ABCF2, ABHD10, ABHD11, ABI1, ABRAXAS2, ACAA2, ACACA, ACAD11, ACAD9, ACADM, ACADSB, ACADVL, ACAT1, ACAT2, ACBD3, ACIN1, ACLY, ACO1, ACO2, ACOT1, ACOT9, ACOX1, ACSL1, ACSL3, ACSL4, ACTB, ACTN1, ACTN4, ACTR10, ACTR1A, ACTR1B, ACTR2, ACTR3, ADAR, ADD1, ADD3, ADH5, ADPGK, ADSL, ADSS2, AFDN, AFG3L2, AGK, AGL, AGPAT5, AGPS, AHCTF1, AHCY, AHCYL2, AHNAK, AHSA1, AIFM1, AIMP1, AIMP2, AIP, AK2, AK4, AKAP1, AKAP12, AKAP17A, AKR1A1, AKR1B1, AKR7A2, ALCAM, ALDH16A1, ALDH18A1, ALDH1A2, ALDH1B1, ALDH1L2, ALDH2, ALDH3A2, ALDH5A1, ALDH7A1, ALDH9A1, ALDOA, ALDOC, ALG1, ALG5, ALG6, ALG8, AMOT, ANAPC7, ANKFY1, ANKRD17, ANP32B, ANXA2, ANXA5, ANXA6, ANXA7, AP1B1, AP1G1, AP1M1, AP2A1, AP2A2, AP2B1, AP2M1, AP2S1, AP3B1, AP3D1, AP3M1, APEH, APEX1, API5, APMAP, APRT, ARCN1, ARF3, ARF4, ARF6, ARFGEF1, ARFGEF2, ARHGAP1, ARHGAP17, ARHGEF2, ARIH1, ARL1, ARL3, ARL6IP5, ARL8A, ARMCX3, ARMH3, ARPC1A, ARPC1B, ARPC2, ARPC4, ASCC3, ASNS, ASPH, ATAD1, ATAD3A, ATAD3B, ATG3, ATIC, ATL2, ATL3, ATP11C, ATP13A1, ATP1A1, ATP1B3, ATP2A2, ATP2B1, ATP5F1A, ATP5F1B, ATP5F1C, ATP5MG, ATP5MK, ATP5PB, ATP5PO, ATP6V0A1, ATP6V0D1, ATP6V1A, ATP6V1H, ATXN10, ATXN2L, AUP1, AURKB, B4GAT1, BAG2, BAG3, BAG6, BAZ1A, BCAP31, BCAT2, BCKDK, BCLAF1, BCS1L, BICD2, BIRC6, BLMH, BLVRA, BOLA2, BPNT1, BRIX1, BSG, BUB3, BYSL, BZW1, BZW2, C1QBP, C1orf35, CA2, CAB39, CACNG6, CACYBP, CAD, CALR, CALU, CAND1, CANX, CAP1, CAPN1, CAPN2, CAPRIN1, CAPZA1, CAPZB, CARM1, CARS1, CASK, CBR1, CBR3, CBS, CCAR1, CCAR2, CCDC22, CCDC47, CCDC51, CCDC59, CCT2, CCT3, CCT4, CCT5, CCT6A, CCT7, CCT8, CD276, CDC27, CDC37, CDC42, CDC42BPB, CDC5L, CDC73, CDH2, CDK1, CDK2, CDK4, CDK5, CDK5RAP3, CDK6, CDK9, CDKAL1, CDKN2A, CDO1, CDS1, CEBPZ, CEP170, CERS2, CFAP20, CFL1, CHD4, CHERP, CHID1, CHORDC1, CHP1, CIP2A, CISD1, CISD2, CKAP4, CKAP5, CKB, CKMT1A, CLASP1, CLIC1, CLIP1, CLN6, CLPB, CLPP, CLPTM1, CLPTM1L, CLPX, CLTC, CLTCL1, CLUH, CMSS1, CMTR1, CNN3, CNOT1, CNOT10, CNP, CNPY2, COASY, COG5, COG7, COL6A1, COLGALT1, COMT, COPA, COPB1, COPB2, COPG1, COPG2, COPS2, COPS3, COPS4, COPS5, COPS6, COPZ1, COQ8A, CORO1B, CORO1C, COX15, COX4I1, COXFA4, CPD, CPNE1, CPNE3, CPOX, CPSF1, CPSF2, CPSF3, CPSF6, CPT1A, CPT2, CRKL, CRNKL1, CRTAP, CRYZ, CS, CSDE1, CSE1L, CSK, CSNK1A1, CSNK1E, CSNK2A1, CSNK2A2, CSNK2B, CSTB, CSTF1, CSTF3, CTBP1, CTBP2, CTCF, CTNNA1, CTNNB1, CTNNBL1, CTNND1, CTPS1, CTPS2, CTR9, CTTN, CUL1, CUL2, CUL3, CUL4B, CUL5, CWF19L1, CYB5B, CYB5R1, CYB5R3, CYC1, CYCS, CYFIP1, CYP51A1, CYRIB, DAD1, DAP3, DARS1, DARS2, DAZAP1, DBN1, DCPH1, DCTN1, DCTN2, DCTN4, DCXR, DDB1, DDOST, DDT, DDX1, DDX10, DDX17, DDX18, DDX19A, DDX20, DDX21, DDX23, DDX24, DDX27, DDX39A, DDX39B, DDX3X, DDX41, DDX42, DDX46, DDX47, DDX49, DDX5, DDX50, DDX51, DDX52, DDX56, DDX6, DECR1, DEGS1, DEK, DERL1, DFFA, DHCR24, DHCR7, DHRS7, DHRS7B, DHX15, DHX29, DHX30, DHX36, DHX37, DHX57, DHX9, DIAPH1, DIAPH2, DIMT1, DIS3, DKC1, DLAT, DLD, DLG1, DLST, DNAAF5, DNAJA1, DNAJA2, DNAJA3, DNAJB1, DNAJC10, DNAJC11, DNAJC16, DNAJC7, DNMT1, DOCK7, DPM1, DPP3, DPYSL2, DPYSL5, DRG1, DRG2, DSG2, DSP, DST, DTYMK, DYNC1H1, DYNC1LI1, DYNLL1, EBP, ECH1, ECHS1, ECI1, ECPAS, EDC3, EDC4, EEA1, EED, EEF1A1, EEF1A2, EEF1B2, EEF1D, EEF1E1, EEF1G, EEF2, EFTUD2, EHD4, EI24, EIF2A, EIF2B1, EIF2B2, EIF2B4, EIF2B5, EIF2D, EIF2S1, EIF2S2, EIF2S3, EIF3A, EIF3B, EIF3C, EIF3D, EIF3E, EIF3F, EIF3G, EIF3H, EIF3I, EIF3K, EIF3L, EIF3M, EIF4A1, EIF4A2, EIF4A3, EIF4B, EIF4E, EIF4G1, EIF4G2, EIF5, EIF5A, EIF5B, ELAC2, ELAVL1, ELMOD2, ELOC, ELP1, ELP3, EMC1, EMC2, EMC3, EMC7, EMC8, EMD, EML4, ENAH, ENDOD1, ENO1, EPB41, EPB41L2, EPB41L3, EPHX1, EPRS1, EPS15L1, ERAL1, ERC1, ERGIC1, ERGIC2, ERGIC3, ERH, ERLIN1, ERLIN2, ERMP1, ERO1A, ERO1B, ERP44, ESYT1, ESYT2, ETF1, ETFA, ETFB, ETFDH, EWSR1, EXD2, EXOC1, EXOC2, EXOC5, EXOSC10, EXOSC5, EXOSC9, EZR, F11R, FAF1, FAF2, FAM120A, FAM162A, FAM50A, FANCI, FAR1, FARSA, FARSB, FASN, FASTKD2, FASTKD4, FBL, FDFT1, FDPS, FEN1, FERMT2, FH, FHL1, FHOD1, FKBP10, FKBP14, FKBP15, FKBP2, FKBP3, FKBP4, FKBP9, FLII, FLNA, FLNC, FLOT1, FLOT2, FMR1, FNDC3A, FNTA, FOCAD, FSCN1, FTSJ3, FUBP1, FUBP3, FUCA1, FUNDC2, FUS, FXR1, FXR2, FYTTD1, G3BP1, G3BP2, G6PD, GAA, GAK, GALK1, GALNT2, GALNT7, GAPDH, GAPVD1, GART, GATAD2A, GBF1, GCAT, GCC2, GCDH, GCN1, GDE1, GDI1, GDI2, GDPD1, GEMIN4, GEMIN5, GET3, GFM1, GFPT1, GFUS, GIGYF2, GIPC1, GLA, GLB1, GLE1, GLG1, GLMN, GLO1, GLOD4, GLRX3, GLUD1, GLYR1, GMDS, GMPPA, GMPPB, GMPS, GNA11, GNA13, GNAI2, GNAI3, GNAS, GNB1, GNB2, GNE, GNL2, GNL3, GNPAT, GNPDA1, GOLGA2, GOLGA3, GOLGA4, GOLGA5, GOLGB1, GOLIM4, GORASP2, GOT1, GOT2, GPAA1, GPD2, GPHRB, GPI, GPS1, GRHPR, GRSF1, GRWD1, GSK3A, GSR, GSTK1, GSTM3, GSTO1, GSTP1, GTF2I, GTF3C1, GTF3C2, GTF3C3, GTF3C4, GTF3C5, GTPBP1, GTPBP10, GTPBP4, GYS1, H1-0, H1-10, H1-3, H2AZ2, H3C1, H4C1, HACD2, HACD3, HACL2, HADH, HADHA, HADHB, HARS1, HAT1, HAUS5, HAUS6, HBS1L, HCFC1, HDAC1, HDAC2, HDHD3, HDHD5, HDLBP, HEATR1, HEATR3, HECTD1, HELLS, HERC2, HEXA, HGS, HIBADH, HIBCH, HIC2, HINT1, HIP1, HIP1R, HK1, HK2, HLA-A, HLA-C, HLTF, HM13, HMGB1, HMGCS1, HMOX2, HNRNPA0, HNRNPA1, HNRNPA2B1, HNRNPA3, HNRNPAB, HNRNPD, HNRNPF, HNRNPH1, HNRNPK, HNRNPL, HNRNPM, HNRNPR, HNRNPU, HNRNPUL1, HNRNPUL2, HP1BP3, HPRT1, HRNR, HSD17B10, HSD17B11, HSD17B12, HSD17B4, HSDL1, HSDL2, HSP90AA1, HSP90AB1, HSP90B1, HSPA13, HSPA1A, HSPA4, HSPA4L, HSPA5, HSPA8, HSPA9, HSPBP1, HSPD1, HSPH1, HTT, HUWE1, HYOU1, IARS1, IARS2, IBA57, ICMT, IDE, IDH1, IDH2, IDH3A, IDH3B, IGF2BP1, IGF2BP3, IGF2R, IKBIP, ILF2, IMPDH1, IMPDH2, IPO4, IPO5, IPO7, IPO8, IPO9, IQGAP1, IQGAP2, IRGQ, IRS4, ISOC1, ISYNA1, ITCH, ITGB1, IVD, JAGN1, JMJD6, JUP, KARS1, KATNAL2, KCTD12, KDM1A, KDM2A, KHDRBS1, KHSRP, KIF11, KIF2A, KIF5B, KIFBP, KLC1, KPLCE, KPNA1, KPNA2, KPNA3, KPNA4, KPNB1, KPRP, KRTCAP2, KTN1, KYAT3, LAMB1, LAMTOR1, LAMTOR5, LAP3, LARP1, LARS1, LARS2, LAS1L, LBR, LCLAT1, LDHA, LDHB, LEMD3, LETM1, LGALS3BP, LIG3, LIMA1, LMAN1, LMAN2, LMF2, LMNA, LMNB1, LMNB2, LONP1, LPCAT1, LPCAT2, LPCAT3, LPGAT1, LRBA, LRPAP1, LRPPRC, LRRC40, LRRC47, LRRC59, LSG1, LSS, LTA4H, LUC7L2, LYAR, LYPLAL1, MACF1, MAD2L1, MAGED2, MAGOHB, MAGT1, MANF, MAP1B, MAP1S, MAP2K2, MAP4, MAPK1, MAPK3, MAPRE1, MARK3, MAT2A, MATR3, MAVS, MAZ, MBOAT7, MCAT, MCCC1, MCCC2, MCM2, MCM3, MCM4, MCM5, MCM6, MCM7, MCMBP, MDH1, MDH2, MDN1, ME2, MED23, MFN2, MGAT2, MGST1, MGST3, MIA3, MID1, MIF, MIPEP, MKI67, MLEC, MMGT1, MMS19, MMUT, MOGS, MOV10, MPC2, MPI, MPP1, MPST, MRI1, MRPL13, MRPL15, MRPL16, MRPL2, MRPL20, MRPL21, MRPL22, MRPL27, MRPL28, MRPL3, MRPL37, MRPL38, MRPL39, MRPL4, MRPL44, MRPL45, MRPL9, MRPS11, MRPS15, MRPS16, MRPS17, MRPS18A, MRPS2, MRPS22, MRPS25, MRPS27, MRPS30, MRPS34, MRPS5, MRPS7, MRPS9, MRTO4, MSH2, MSH6, MSN, MT-CO2, MT-CO3, MTA1, MTA2, MTAP, MTARC1, MTCH1, MTCH2, MTHFD1, MTHFD1L, MTHFD2, MTMR1, MTOR, MTPAP, MTPN, MTREX, MYADM, MYBBP1A, MYDGF, MYG1, MYH10, MYH14, MYH9, MYL6, MYO1B, MYO1C, MYO1D, NAA10, NAA15, NAA25, NAA30, NAA35, NAA50, NADK2, NAE1, NAMPT, NAP1L1, NAP1L4, NARS1, NARS2, NAT10, NBAS, NCAM1, NCAPD2, NCAPG, NCAPH, NCBP1, NCDN, NCKAP1, NCLN, NDC1, NDRG1, NDUFA10, NDUFA9, NDUFAF3, NDUFB4, NDUFS1, NDUFS2, NDUFS7, NDUFV1, NEK9, NEMF, NIBAN2, NIFK, NIP7, NIPBL, NIPSNAP1, NIPSNAP2, NIPSNAP3A, NIT1, NKRF, NLN, NME2, NME3, NMT1, NNT, NOB1, NOC2L, NOC3L, NOC4L, NOL6, NOL9, NOLC1, NOMO2, NONO, NOP14, NOP2, NOP56, NOP58, NOTCH3, NPEPPS, NPLOC4, NPM1, NRDC, NSA2, NSDHL, NSF, NSUN2, NT5DC1, NTHL1, NTPCR, NUCB2, NUCLEOLIN, NUDC, NUDT19, NUDT21, NUP107, NUP133, NUP153, NUP155, NUP160, NUP188, NUP205, NUP210, NUP214, NUP37, NUP43, NUP50, NUP85, NUP88, NUP93, NUP98, NUTF2, NVL, NXF1, OAT, OCRL, ODR4, OGDH, OGT, OLA1, OPA1, OPA3, OSBP, OSBPL11, OSBPL8, OSBPL9, OSTC, OTUB1, OXA1L, P3H1, P4HA1, P4HB, PA2G4, PABPC1, PABPC4, PACSIN2, PAFAH1B1, PAFAH1B2, PAFAH1B3, PAICS, PAK2, PAPOLA, PARK7, PARP1, PC, PCBP1, PCCA, PCCB, PCK2, PCMT1, PCNA, PCYOX1, PCYOX1L, PDCD11, PDCD5, PDCD6IP, PDE12, PDHA1, PDHB, PDIA3, PDIA4, PDIA5, PDIA6, PDLIM1, PDLIM5, PDPR, PDS5A, PDS5B, PDXK, PDXP, PEBP1, PELO, PELP1, PEPD, PES1, PEX14, PFAS, PFDN5, PFKL, PFKM, PFKP, PFN1, PGAM1, PGAM5, PGD, PGK1, PGM1, PGM2, PGM3, PGP, PGRMC1, PGRMC2, PHB1, PHB2, PHF3, PHGDH, PI4K2A, PI4KA, PI4KB, PICALM, PIGK, PIGS, PIGT, PIK3C2A, PISD, PITPNB, PITRM1, PKM, PKN2, PLAA, PLCH1, PLEC, PLIN3, PLK1, PLOD1, PLOD3, PLRG1, PLS1, PLS3, PLXNA1, PLXNB2, PM20D2, PMPCA, PMPCB, PNN, PNO1, PNP, PNPLA6, PNPT1, PODXL, POFUT1, POLD1, POLDIP2, POLDIP3, POLR1A, POLR1B, POLR1C, POLR1E, POLR2A, POLR2B, POLR2E, POLR3A, POLRMT, PON2, POP1, POR, PPA1, PPA2, PPAN, PPAT, PPIA, PPIB, PPID, PPME1, PPOX, PPP1CA, PPP1CB, PPP1CC, PPP1R8, PPP2CA, PPP2R1A, PPP2R2A, PPP2R5D, PPP4C, PPP5C, PPP6C, PPP6R1, PPP6R3, PRAF2, PRDX1, PRDX2, PRDX3, PRDX4, PRDX5, PRDX6, PREB, PREP, PRKAG1, PRKAR2A, PRKCSH, PRKDC, PRMT5, PRP4K, PRPF19, PRPF4, PRPF6, PRPF8, PRPS1, PRPSAP1, PRPSAP2, PRRC2A, PRRC2C, PRXL2A, PSAT1, PSMA1, PSMA3, PSMA4, PSMA5, PSMA6, PSMA7, PSMB1, PSMB2, PSMB3, PSMB4, PSMB5, PSMB6, PSMC1, PSMC2, PSMC3, PSMC4, PSMC5, PSMC6, PSMD1, PSMD10, PSMD11, PSMD12, PSMD13, PSMD14, PSMD2, PSMD3, PSMD6, PSMD7, PSMD8, PSMF1, PSMG2, PSPC1, PTBP1, PTCD1, PTCD3, PTGES3, PTGR3, PTK7, PTP4A2, PTPA, PTPN1, PTPN11, PTPN23, PTPRF, PTRH2, PUF60, PUM1, PUS1, PVR, PWP2, PYCR1, PYCR2, PYCR3, PYGB, PYGL, QTRT2, RAB10, RAB11FIP1, RAB12, RAB13, RAB14, RAB18, RAB1A, RAB1B, RAB21, RAB22A, RAB2A, RAB32, RAB35, RAB3GAP1, RAB3GAP2, RAB4A, RAB5B, RAB5C, RAB7A, RAB8A, RAB8B, RAB9A, RAC1, RAC3, RACK1, RAD50, RALA, RAN, RANBP1, RANBP2, RANBP3, RANGAP1, RAP1A, RAP1B, RAP1GDS1, RARS1, RAVER1, RBBP4, RBBP7, RBM10, RBM12, RBM14, RBM15, RBM25, RBM28, RBM34, RBM39, RBM4, RBMX, RCC1, RCC2, RCN1, RDH11, RDH14, RDX, RECQL, REEP4, REEP5, REPS1, RER1, RETSAT, REXO4, RFC1, RFC3, RFC5, RFT1, RHEB, RHOA, RHOC, RHOG, RHOT2, RIC8A, RIF1, RMDN3, RMP64, RNF5, RNH1, RNPEP, RO60, ROCK1, ROCK2, RPA1, RPF2, RPL10, RPL10A, RPL11, RPL12, RPL13, RPL13A, RPL14, RPL15, RPL17, RPL18, RPL18A, RPL19, RPL21, RPL22, RPL23, RPL23A, RPL24, RPL26, RPL26L1, RPL27, RPL27A, RPL28, RPL29, RPL3, RPL30, RPL31, RPL32, RPL34, RPL35, RPL35A, RPL36, RPL36A, RPL37A, RPL38, RPL39, RPL4, RPL5, RPL6, RPL7, RPL7A, RPL8, RPL9, RPLP0, RPN1, RPN2, RPP30, RPS10, RPS11, RPS12, RPS13, RPS14, RPS15, RPS15A, RPS16, RPS17, RPS18, RPS19, RPS2, RPS20, RPS23, RPS24, RPS25, RPS26, RPS27, RPS27A, RPS29, RPS3, RPS3A, RPS4X, RPS5, RPS6, RPS6KA3, RPS7, RPS8, RPS9, RPSA, RPTOR, RRAGC, RRBP1, RRM1, RRP1, RRP12, RRP1B, RRP8, RSL1D1, RTCA, RTCB, RTN3, RTN4, RTTN, RUFY1, RUVBL1, RUVBL2, SACM1L, SAMM50, SAR1A, SAR1B, SART3, SBDS, SCAMP1, SCAMP2, SCAMP3, SCCPDH, SCFD1, SCFD2, SCO1, SCO2, SCRIB, SCYL1, SDCBP, SDF2L1, SDF4, SDHA, SDHB, SEC11A, SEC13, SEC16A, SEC22B, SEC23A, SEC23B, SEC23IP, SEC24B, SEC24C, SEC24D, SEC31A, SEC61A1, SEC61B, SEC63, SEH1L, SEL1L, SENP3, SEPTIN2, SEPTIN8, SEPTIN9, SERBP1, SERPINH1, SETD5, SF1, SF3A1, SF3A2, SF3A3, SF3B1, SF3B2, SF3B3, SFPQ, SFXN1, SFXN3, SFXN4, SGPL1, SGTA, SHMT1, SHMT2, SHPK, SHTN1, SIGMAR1, SIN3A, SKIC2, SKIC3, SKIC8, SLC12A2, SLC16A1, SLC1A5, SLC25A1, SLC25A10, SLC25A11, SLC25A13, SLC25A17, SLC25A19, SLC25A20, SLC25A22, SLC25A24, SLC25A3, SLC25A32, SLC25A4, SLC25A5, SLC25A6, SLC27A4, SLC30A5, SLC30A7, SLC35B2, SLC35E1, SLC39A14, SLC3A2, SLC5A6, SLC7A1, SLK, SLMAP, SMARCA4, SMARCA5, SMARCC1, SMARCD1, SMARCD2, SMC1A, SMC2, SMC3, SMC4, SMCHD1, SMU1, SND1, SNRNP200, SNRNP40, SNRPA1, SNRPB, SNRPD1, SNRPD3, SNTB2, SNX1, SNX2, SNX27, SNX3, SOAT1, SORD, SPAG9, SPCS1, SPCS2, SPCS3, SPR, SPTAN1, SPTBN1, SPTBN2, SPTLC1, SPTLC2, SRCAP, SRI, SRM, SRP54, SRP68, SRP72, SRPK1, SRPRA, SRPRB, SRRM1, SRRM2, SRRT, SRSF1, SRSF10, SRSF11, SRSF3, SRSF6, SRSF7, SSB, SSR1, SSR4, ST13, STAG2, STAT1, STAT3, STAU1, STEAP3, STIM1, STIP1, STK26, STMN1, STOM, STOML2, STRAP, STRBP, STT3A, STT3B, STUB1, STX12, STX4, STXBP1, STXBP2, STXBP3, SUCLA2, SUCLG1, SUGP2, SUMO2, SUN1, SUN2, SUPT5H, SUPT6H, SUPV3L1, SURF4, SYMPK, SYNCRIP, SYNGR2, TAB1, TACO1, TALDO1, TANC1, TARDBP, TARS1, TARS2, TASOR, TBCD, TBL2, TBL3, TCERG1, TCOF1, TCP1, TECR, TELO2, TEX10, TEX264, TFB1M, TFG, TFIP11, TFRC, THEM6, THOC2, THOP1, THRAP3, TIAL1, TIFAB, TIMM23, TIMM29, TIMM44, TIMM50, TIMMDC1, TIPRL, TJP2, TKT, TLE3, TLN1, TM9SF1, TM9SF2, TM9SF3, TM9SF4, TMCO1, TMED10, TMED2, TMED3, TMED5, TMED7, TMED9, TMEM109, TMEM11, TMEM177, TMEM192, TMEM201, TMEM205, TMEM209, TMEM214, TMEM245, TMEM33, TMEM38B, TMEM43, TMEM70, TMEM9, TMPO, TMX1, TMX2, TNPO1, TNPO3, TOMM40, TOMM70, TOP1, TOR1A, TOR1AIP2, TP53, TPI1, TPM3, TPP1, TPR, TPT1, TRA2B, TRAM1, TRAP1, TRIM25, TRIM26, TRIM28, TRIP11, TRIP13, TRMT1, TRMT10C, TRRAP, TRUB1, TSFM, TSLIG3A, TSN, TSR1, TST, TTC1, TTC13, TTC4, TTLL12, TUBA1A, TUBA1B, TUBA1C, TUBB, TUBB2A, TUBB2B, TUBB3, TUBB4A, TUBB4B, TUBB6, TUBB8, TUBG1, TUBGCP2, TUFM, TWF2, TXLNA, TXLNG, TXN, TXNDC12, TXNDC17, TXNDC5, TXNRD1, U2AF1, U2AF2, U2SURP, UAP1, UBA1, UBA2, UBA6, UBAC2, UBAP2, UBAP2L, UBE2D3, UBE2K, UBE2M, UBE2N, UBE2O, UBE3C, UBE4A, UBR4, UBXN4, UCHL1, UCHL5, UFD1, UFL1, UFSP2, UGDH, UGGT1, UGP2, UHRF1, UMPS, UNC45A, UPF1, UQCR10, UQCRC1, UQCRC2, UQCRFS1, URB1, URB2, USE1, USO1, USP10, USP24, USP39, USP47, USP7, USP9X, UTP18, UTP20, UTP25, UTRN, VAC14, VAMP7, VAPA, VAPB, VARS1, VAT1, VCL, VCP, VDAC1, VDAC2, VDAC3, VIM, VKORC1, VKORC1L1, VPS13A, VPS26A, VPS33A, VPS35, VPS45, VPS4A, VTA1, WARS1, WASHC4, WASHC5, WDR1, WDR18, WDR3, WDR36, WDR44, WDR5, WDR6, WDR77, WDR82, WNK1, XPNPEP1, XPO1, XPO5, XPO7, XPOT, XRCC5, XRCC6, XRN2, YARS1, YARS2, YES1, YIPF3, YIPF5, YME1L1, YTHDC2, YTHDF2, YTHDF3, YWHAB, YWHAE, YWHAG, YWHAQ, YWHAZ, ZC3HAV1, ZMPSTE24, ZMYM4, ZNF512, ZNF512B, ZNF598, ZNF638, ZPR1, ZW10

Column: 41467_2025_63496_MOESM11_ESM.xlsx-Fig_5f-Unnamed_0
Genes (45): ADRM1, PAAF1, PSMA1, PSMA2, PSMA3, PSMA4, PSMA5, PSMA6, PSMA7, PSMB1, PSMB2, PSMB3, PSMB4, PSMB5, PSMB6, PSMB7, PSMB8, PSMC1, PSMC2, PSMC3, PSMC4, PSMC5, PSMC6, PSMD1, PSMD10, PSMD11, PSMD12, PSMD13, PSMD14, PSMD2, PSMD3, PSMD4, PSMD5, PSMD6, PSMD7, PSMD8, PSMD9, PSME1, PSME2, PSME3, PSME4, PSMF1, RAD23A, RAD23B, VCP
